Paper: PMC10352558
Source: Rummagene, which extracts columns of genes from supplementary tables. Genes are given as human symbols even where the study used another organism, and not in the table's order.

Column: ACEL-22-e13852-s004.pdf-16-TAP1
Caption: C, Sirt3 was probed on the same membrane as Sirt1 and Sirt 2 (Figure S**14**)  Figure S1. Cross‐dataset matching of molecules within cellular, mouse, and human models. (a, b) Heatmaps and (c, d) Venn diagrams showing unique and shared molecules in the sirtuin and NAD signaling pathways from assay for transposase accessible chromatin sequencing (ATACseq), whole cell RNA sequencing (RNAseq) quantitative proteomics data within models of hyperammonemia 10 mM ammonium acetate (AmAc) in differentiated murine C2C12 myotubes treated with AmAc for 3 and 24 h vs. untreated (UnT) controls (n = 3 biological replicates for each group; hyperammonemic and control mouse gastrocnemius muscle, n = 3–5 in each group) and vastus lateralis muscle from human control subjects or patients with cirrhosis and hyperammonemia (n = 4–6 each). All counts were used without restriction to demonstrate expression patterns. Figure S2. Multi‐omic analyses of feature extraction of components the sirtuin signaling pathway. Heatmaps of differentially expressed components of sirtuin signaling pathway. (a) Assay for transposase accessible chromatin sequencing (ATACseq), RNAseq, and proteomics in differentiated murine C2C12 myotubes treated with 10 mM ammonium acetate (AmAc) for 3 or 24 h compared to no treatment (UnT). (b) RNAseq from gastrocnemius muscle from mice treated with AmAc for 28 days compared to those treated with vehicle (phosphate‐buffered saline [PBS]). (c) RNAseq and proteomics from skeletal muscle from humans with cirrhosis (CIR) or healthy controls (CTL). Significance cutoffs for each heatmap (ATACseq p < 0.005 with fold change >∣1.5∣; RNAseq in C2C12 myotubes adjusted p < 0.05 Benjamini–Hochberg correction; all others unadjusted p < 0.05) are as shown in the panels. Experiments were performed in biological replicates of n = 3 in each group for myotube experiments; n = 4 in PBS and 5 in AmAc‐treated mouse experiments; n = 4 in each group for RNAseq and n = 6 in each group for proteomics in human skeletal muscle. Figure S3. Multi‐omic analyses of feature extraction from differentially expressed molecules in the NAD signaling pathway. Heatmaps of components of NAD signaling pathway. (a) Assay for transposase accessible chromatin sequencing (ATACseq), RNAseq, and proteomics in differentiated murine C2C12 myotubes treated with 10 mM ammonium acetate (AmAc) for 3 or 24 h compared to no treatment(UnT). (b) RNAseq from gastrocnemius muscle from mice treated with AmAc for 28 days compared to those treated with vehicle (phosphate buffered saline‐PBS). (c) RNAseq from skeletal muscle from humans with cirrhosis (CIR) or healthy controls (CTL). Significance cutoffs for each heatmap (ATACseq) p < 0.005 with fold change >∣1.5∣; RNAseq in C2C12 myotubes adjusted p < 0.05 Benjamini–Hochberg correction; all others unadjusted p < 0.05 are as shown in the panels. Experiments were performed in biological replicates of n = 3 in each group for myotube experiments; n = 4 in PBS and 5 in AmAc‐ [...]
Genes (5): TNFSF10 FN1 TAPBP CCND2 IL15
